Paper: PMC4700510
Source: Rummagene, which extracts columns of genes from supplementary tables. Genes are given as human symbols even where the study used another organism, and not in the table's order.

Column: NIHMS731485-supplement-5.csv--Gene
Genes (2052): NPRL2 POLR1F EXOSC1 PRELID1 CSF3R AP1M1 SCAF8 CRYBB3 BTF3L4 CHCHD3 THAP12 JRKL FAM187B NDUFB1 E4F1 SLC25A36 ADD1 CCNQ GPR119 TAMM41 ZNF81 GLRX5 VAPA CSK ZNF257 C19orf12 MAT2B TMLHE DCLRE1A RNMT ALDH18A1 WDR3 CWC27 TIGD1 BNIP1 SART3 CHST5 SRP9 ZMAT2 APRT CNOT6L LY6D HUS1 TBC1D23 HIGD2B LONP2 RLF IFNAR1 PRM3 DNAJB14 CEP20 ZDHHC7 EXOSC4 SUPT16H C19orf25 LIG3 IMP3 BRMS1L NDUFS5 SNX11 R3HDML NKAPD1 MRPL44 SDF2 GTPBP3 ATXN10 DDX28 FKTN CSNK2A3 ZNF292 FASTKD3 LRRC40 SOS1 NSD3 MAK16 MIMS1 ZNF318 BPNT2 MRFAP1L1 KISS1R NSD2 NOA1 DHX35 LSM1 SLC30A9 AMMECR1L WDR74 COA7 ARID1B BGLAP FGFBP3 RBM25 RALGAPB ZNF277 RBMX GID4 GATAD2B RPE CRYZL1 CLINT1 MYEF2 NCBP1 DEDD NDUFA1 MOB3A SLC30A5 ZC3HC1 ZKSCAN2 MRPL35 CPSF1 VAMP2 GPATCH8 COA8 MTNAP1 TARS2 GFI1B ASPSCR1 EDF1 SPAG7 ESCO1 XRN2 ZNF567 ABCB6 GAPDH MTG2 DCAF1 NSMAF KDM1A BCL10 TAF1D MYNN PDCD5 NDUFC1 PIBF1 TCEAL8 SMARCA2 USP39 ANXA7 RBM14 RP9 FBXL3 MEF2D ZNF529 ZNF571 CDK7 SNX13 ZNF689 MAP3K2 TYW2 C1D SAC3D1 UBE2L3 ZFR ZNF445 CAMSAP2 RSBN1L DNAJC7 EMC4 ZNF615 CUL9 MRPS17 PHAX ZNF449 PA2G4 THOC6 SNRPD1 CCDC91 ARV1 ARID4B NLE1 ZNF322 CTDP1 WDR89 POLRMT TMA7 IMMP2L TSN HNRNPD ZC3H15 SLC37A4 HNRNPL KIF20A HDAC3 MIXL1 ZNF747 NUP62 ZNF607 ZNF37A CCT8 DUSP11 LCMT1 WASHC2C NOL7 PARG HSPA14 EIF2AK4 ATXN7 BUD31 PEX19 NDUFS6 LMF1 SHFL ARMC5 PSTK NOP16 MED6 ZNF574 NUP50 SMYD4 ARHGAP27 CSNK2B PUM1 PRPF40B PPIA ALOX12B PIAS2 ZNF709 TAF1L IFI35 TM9SF4 PLAA THAP1 PSMD1 SRFBP1 DDX52 SPIRE1 MRPL22 MRPL33 ANAPC7 INTS12 ZNF569 UGDH ZNF207 ZNF773 ZMYND11 MYCBP2 USP49 CDKN2AIP NDUFA8 ADNP2 NUP58 TRIM23 ZBTB38 TRMT11 MED23 KRABD5 MRPS35 RARS1 GUCA2A SETDB2 PSMB4 EID3 ZER1 HERC4 CYP2D7 BCL7B MMP19 SLC25A16 ZFP90 ARMC1 TRPC1 FAM162A TMF1 MARS2 IP6K1 SARNP ACSF3 MAP3K4 ZNF175 HMG20A TCEAL2 EXOSC7 ZNF425 ZBED8L FBXO38 ISM2 AFG3L2 TBC1D10B RNF139 FIP1L1 CRNKL1 COX7C GNA11 TMEM39B NUFIP2 LRRC42 TIPRL CFDP1 BHLHE23 RRP36 C9orf78 ZNF566 BRAT1 SREK1 CWC15 STRN3 PSMD4 RNF126 TMEM11 ETFA C1orf174 NDUFB7 TSPAN10 GPATCH11 WDR25 TAOK2 NPFFR1 NOP2 NOP10 PSMB7 F8A1 RTL4 TOP3A TSLIG2 RASGRP4 CAPZA2 GEMIN4 COPG2 ZNF561 THUMPD1 ATP5MK ZNF668 WDR55 DDOST RSF1 TPR PRMT9 EXT2 HECA CTRC RPRD2 ZNF610 MED29 PEX11B HP1BP3 ELP5 CSDC2 NDUFAF2 TMTC3 PRKDC DARS1 IPPK CRB3 KRTAP9-6 DYRK1A RPAP3 TFB1M GCC2 DNPEP DBT ZNF595 PRPF18 MPHOSPH10 CDC42BPB YTHDF2 TRMT61B DCT TAF5L CCNT1 RAB2A DNAJC19 COA5 NDUFB10 UBE2V2 KIN SUMO1 PPIG EGLN1 ZFPM1 LPAR5 MRM2 MYOD1 FBXO48 ZNF354A CSTF2 APLP2 TSNAX SPIN1 DGAT1 MON1A JAK2 PTCD1 ZNF18 VIRMA PGRMC2 PPP1R21 BICRAL SLC52A1 SEPHS2 DDX27 CTBP1 COMMD9 DSTN MTRFR AFF4 ATG2B CWC25 MRPL9 TXNDC9 VSX1 ADGRG5 CBFA2T2 TGFBRAP1 SOX1 RITA1 HAX1 ZNF829 ZNF544 ALG9 KCTD14 NUDT21 UBQLN1 PEX14 CSNK1A1 ATG13 RHOT1 ASCC3 TMEM185B USP24 C20orf144 MED24 ZNF598 WDR26 HNRNPAB SCAP MED7 MRPL17 PHF1 ZNF354B ZNF136 FOSL1 SLC10A7 DYNLRB1 PURA SAAL1 TDP2 MORC3 RGPD6 CSNK1E SUOX RBM8A MINPP1 LSM14B INO80E ING2 RAB14 ZCCHC9 API5 SMYD5 CTNNBL1 CWF19L1 GLO1 ARL5B ADPRM BDP1 NDUFB4 LINS1 SPINT3 ORC4 FAM8A1 CAPRIN1 WDR53 NONO FKBPL ESD OGFR DPEP1 VEZT LCE1F MANBAL KRTAP2-4 TMEM33 GNB1 LSM7 ZNF441 NSUN2 RAD21 VPS11 PFDN5 INTS7 VRK1 TBKBP1 XRCC6 ZBTB45 MSLN NAE1 PARD6G OGFOD1 NFXL1 RSRC2 TXN2 NKX2-5 CFAP20 MTCH2 NKAP UBAP2 NDUFA2 GUF1 MIEF1 PARK7 HSD17B1 SENP5 ZNF626 PSME3 TNFRSF18 TBC1D22A PRNP DOP1A ACTR2 DDX55 HPS6 HLTF PPP1CB ZKSCAN5 FKBP8 PTPN23 SIN3A EXOC4 TMEM69 PPP2CA DDX50 IRF2BP1 ZNF473 TAF6L CBY3 RAB1A THNSL1 SCARF2 SMARCB1 DUSP15 TBCA IZUMO1R ADAR CCDC124 PRPF4 RPRD1A TK2 NIP7 COPE ZCCHC7 THAP5 COPS6 TIMM29 PES1 ING1 GTF2B METTL2B GOLPH3 NFRKB RMND1 FHIP2A SHARPIN OXLD1 SNX2 RFX7 RTRAF SF3B3 KIAA1143 DHX8 FRG1 RBM28 AGPAT1 DNAJB11 PEBP1 BTNL2 SCYL1 TMEM134 MRPL14 ASMTL COPS8 TLX2 ZNF256 MRPL45 UBE2K SEC63 FXN RBM22 SMCHD1 C10orf88 KANSL3 DDX6 ZNF580 SPAST DNAJC14 SMU1 TTC4 COMMD7 LRRC32 PDSS1 TOPORS TCF25 NDUFAF7 ZNF470 NFX1 G6PD GLI4 ZDHHC21 KDELR1 MASTL SPDL1 TBXA2R LRRC37B ACADSB IREB2 LTV1 PSMC1 TRAP1 ORC3 STARD7 ZFAND5 ZNF213 HSF2 KRABD4 TXNDC12 YTHDC2 RTL8A LEMD3 BTBD6 TUBGCP3 TP53BP1 ZNF485 YIPF4 EMC1 HNRNPUL2 POLR2B MUL1 ZC2HC1A KNTC1 GOLT1B CCDC43 MACROH2A1 COX15 CTU2 RNPS1 GPN2 TRAK1 PGBD1 XPNPEP2 FCRL5 ZNF787 ZDHHC13 GADD45GIP1 ZNF654 PAPOLG NICOL1 NDUFB8 PABIR1 CASP8AP2 SNURF CHPT1 DSTYK NOLC1 NPRL3 PCIF1 CHMP2A MRPL55 ATP5MG PELO RNF180 MED21 ALG10 TRAF6 PTMS SNRPD2 CHD8 NRL SAYSD1 ZNF410 BLTP2 BCL7C SLC9B2 ACD PPAN HGH1 AP3D1 AOC3 TFCP2 TIGD6 NEU3 MRPS24 ZNF585B CNIH1 H4C11 RPL7L1 ELAC1 ADK TTC24 DDB1 TRMT6 ZC3H4 SS18L1 APTX RAE1 CNBP PEX3 CEP43 ZFP41 CCDC137 ZBTB41 ANP32E GRIPAP1 DDX1 NAT10 TRIM52 MED26 WRNIP1 RHOG NAMPT PAK4 RRAGA GFRA4 UBOX5 EVL SEC23IP SETD5 VPS16 PDXDC1 WDR43 TSG101 RNF207 DUT HIGD2A FAAP24 XPO5 RRP9 GOLGA5 TXLNG INTS3 RWDD3 PSMC6 CREB3 GPX4 MRS2 BCKDK C6orf15 SCFD1 ZNF17 PI4KB MIER1 C16orf90 STK11 ZNF14 COMMD10 MPC2 ZNF791 ESF1 YWHAE USP4 CD300LB FUBP1 M6PR PEX13 ABHD18 SNRPF BEX4 FAM185A ZNF496 SRRD ARIH1 ZNF558 SKIL DHX36 CHD9 XRCC5 TOMM6 CCNE1 C11orf68 ZNF543 YY1AP1 RBM17 ZNF154 EXOC7 CCT2 PALB2 CUL1 HAPSTR1 RPS6KB1 SDHAF4 USP43 LLPH ZNF41 MLX GNPDA1 NSUN3 DDX24 SLC25A52 DGCR2 MIB2 ZNF285 FOXD3 PARP11 CEP57 MRPS2 ARL5A ERAL1 TMEM126B CAMLG RMP64 COPB1 RNF115 NF1 PRR12 CGGBP1 RNF38 PYM1 ARRB2 RNPEPL1 DHRS7B NAT9 TMEM135 GPR25 TCP10L MZT2B BARX1 LRRC47 PPP2R5E ZNF784 XPO7 UTP18 BCKDHA C2orf69 UTP14A KRIT1 REX1BD ARF4 SPTLC1 MRPL27 MRPS10 BRAP DR1 WDR82 PPHLN1 CKAP5 FTO TTF1 NT5C3A PHF6 RIOK2 WDR41 SCO1 RINT1 YAF2 PYGO2 ZNF555 PARS2 DDX20 MSH3 NCK1 TBL2 FBXO42 EIF2AK2 GRWD1 CNEP1R1 GIGYF2 EXOSC3 ZNF778 RAN RB1CC1 YTHDF1 EIF2S3 GGPS1 TAB2 SDAD1 ZNF468 EXOSC9 NKX1-2 RC3H2 EIPR1 MRPL18 VPS29 BRD9 CCT3 EIF3I CCNC AQR SNU13 GTF2H1 COX6B1 GNL2 NUMB MPHOSPH8 DNAJC8 C7orf25 KLF14 CHMP1B JMJD8 QRICH1 TBC1D17 NHP2 UTP11 TSLIG1 GMEB2 TPP2 MIPOL1 ABHD10 UTP15 SSRP1 LCE2D LYRM2 TCF23 APPL1 SNAPC5 CCDC61 ANAPC10 SNX15 SS18L2 PIP4P1 ZNF526 NEURL3 H1-10 USF1 ALKBH8 RNF20 MRPL1 CHMP7 IPO9 STX10 WDR5 CCND3 AZI2 WDR12 CCDC186 WRAP73 RBM4 TAF9 IPO8 ASNSD1 MRPS34 ZFAND6 PRKRA SKP1 UBAP2L RBM15B MBTPS1 PIK3R4 RNF34 ZNF808 FLYWCH2 ANKRD16 DORIP1 RPP30 EEF1AKMT1 TOMM22 C3orf38 SSBP1 ARMC6 XXYLT1 ABRAXAS2 GPR150 IQCB1 WRN BRAF GAPDHS MRPS27 RPP21 GPS1 WBP4 KDM2A HNF1A PSMD3 ZNF528 CAAP1 AP1G1 TRIM25 CUL4B UBA5 EIF2S1 SFPQ GALK1 PEX1 HGSNAT ADSL SPMIP9 TMUB1 GTF2A1 AGGF1 ZNF550 NOP58 FYTTD1 SEC24B CREB3L1 RAMAC ZNF777 PNPLA8 EIF4A1 XIAP EOLA2 HSF1 ZNF75A TXN OR2Z1 B4GALT5 RPIA ZNF227 ATP5F1E ATG9A DPRX GAK ZNF841 SRSF9 PRPF40A GCC1 UBE2J1 ATRN NDFIP1 SNRPD3 TRAPPC13 MEN1 ATF2 RPAIN RGPD2 TMEM222 GPR180 CCT5 PPCS TFG PSMC2 MAPK1IP1L PLRG1 DHX29 PNMA1 ARRB1 TSC1 NGRN ZNF510 PANK2 NPEPPS GPS2 SLC61A1 FAM120B ART5 SOCS3 STEEP1 ZMYM6 COX7A2L WFDC10A ERG28 EIF6 GDAP2 SETMAR AANAT WDR75 CHRNB1 RBM12B ALG1 NME4 DNAJC24 TCOF1 MRPL53 TSSC4 MMUT RAB2B YRDC PBOV1 LMF2 PRCC ZNF570 RNF10 ERCC8 MED4 PCDHGA7 ELOB ZNF416 CXCL17 GLMN GDI1 SMNDC1 USP7 TMEM87B CDC5L SMIM19 ATAD1 ALG11 CLTC ARL2BP AFTPH TUT1 RNF185 GALR3 MATR3 ZNF512 ZBTB9 XPNPEP1 CDV3 SLC37A3 POM121 TFR2 TM9SF3 SUPT7L NDUFAF1 POP1 ZNF317 TXNL4A DENND4A ARK2N MIX23 PSPC1 RETN KCNK7 DDX59 ZNF625 ZNF585A SF3A3 NDUFS4 NDUFA5 BRF1 BRK1 MTRES1 COMMD1 CTSB VPS45 PSMD11 ACOT1 PRAF2 POLR3C ZGPAT COX16 ZMYM5 EIF2B3 ANKRD13C DKC1 PNRC2 ZNF200 ZNFX1 DNM1L TYW3 DRG2 DMXL2 GTF2H3 MRPL38 GART SEC22A TRA2B UQCC2 EIF4ENIF1 BAD LARP4B SRP54 TRAPPC5 TMEM151B PSMA6 MTFR1L MIGA2 HNRNPC OSER1 CPSF3 AGK ZNF140 RPA2 DGCR6L ERLEC1 HTRA2 POMZP3 PDCD10 RNF113A KLC4 MFN2 CCAR2 ATRX EIF4E ZNF253 L3MBTL2 BET1 POLL FOXC2 BAG6 CDC37L1 FAM219B SUZ12 CASP3 SAFB2 VPS50 RUFY1 ZNHIT6 CEBPZ TMEM106B ZNF182 PAFAH1B1 RAB10 L2HGDH REXO4 DNAJA1 ZNF98 NUS1 H2AB2 DUX4 INTS2 PHETA2 ZNF589 KRT78 MIF YJU2 NDUFS8 EIF1AX ZNF283 TIGD3 PHB2 GORASP2 MRPS21 EIF4E3 PUS7 CLPTM1L LRPPRC ZNF774 SAP18 SPOP C2orf42 UQCC3 CC2D1A FBXL15 SIX5 NAA35 EXOC8 MNAT1 HIF1A SLC4A1AP CLPP SKIC3 CIRSR SUPV3L1 TIMM10 EIF2B1 WASHC3 RAC1 ATP5IF1 UBR2 ZNF280D UTP4 HEATR5B HNRNPCL1 ZNG1E ASH1L PBX2 SERINC1 PHF14 ADRM1 RUSC2 OAZ2 NPAT BUD23 FAM204A SCAF4 STK17A RTN4IP1 LYSMD1 UPF3B ARMCX1 HEATR3 RANBP1 DGLUCY PLA2G15 MRM3 ZBTB12 ELOA ZNF700 ZUP1 LEFTY2 RWDD2A ATN1 ZNF428 GOLGA3 OS9 TPRA1 PITPNB GEMIN6 EAF2 RRH NIT1 MFAP3 VPS28 HAUS3 SCAMP1 ATG12 F8A3 NR2C2 NAA15 GZF1 B3GNT2 PSMA3 EP300 CHAMP1 LARS1 APEX1 SNAPC2 CHMP6 GALE LEO1 MED31 ZNF770 ECD TEX10 ZNF419 POGLUT1 FAF1 TNFSF13 RSL1D1 ZCCHC10 EBAG9 FBXL8 SPG7 ZNF77 CACUL1 SLC5A2 METTL2A PRRC1 ERGIC2 DNAJB12 ETF1 UBE2G2 PLA2G6 DDX18 POLR2H MKRN2 SAP130 BIRC6 TRIQK ERCC1 FOXR1 MORC2 RANGRF CNOT7 UPF2 MDP1 ATP5MF PRR14L COQ2 USP9X CNTROB EPM2AIP1 YLPM1 ZMYM4 CEBPD PRP4K TCEAL4 XPO1 KPNA3 RPUSD2 PWP1 PPIH GPATCH1 DET1 ILF2 PLPBP VPS9D1 PINX1 ZMYND8 ARF1 PARD6A DTD1 EIF5 DNAJC2 MAFA PUM3 SDR39U1 FOXK2 ZNF562 PPT1 WDR36 ARMCX3 N4BP2L2 GGNBP2 BUD13 ZCCHC2 PAK1IP1 MTMR8 C12orf43 ZNF117 MRPL20 RNF11 PSMG2 RGPD5 EMC8 PUM2 HMX3 KLHDC2 SRSF7 KNSTRN ALG10B OTUD5 TRAPPC4 ATP5PD ARMH3 VGLL3 NXT1 TIMM8B NIPA2 ARL8B PTGER2 EMD PANK3 COG5 PRRC2C NOMO1 MXD1 LEPROTL1 ARB2A RBAK CDC16 RAB1B ST6GALNAC4 RIC8A UBA2 WIPI2 TMA16 CCS PAIP1 CCDC149 PTEN ASB8 ATP5PB YDJC STX5 FER ZNF669 GOPC RBM45 CCHCR1 ENTPD2 RPL14 DIS3L ZNF223 TSR2 ZBTB43 IPMK MRPL3 RERE CSNK2A2 NUP205 CEBPG URB2 UCK1 PPP1R10 ZHX1 WDR77 CLIC2 MSL3 TENT4B VPS33A PTRHD1 ZNF764 ZNF280C ZNF155 UBE2J2 TRARG1 VCF1 DNLZ NIFK WAC PPP2R5C KCMF1 CEP290 H4C3 MROH6 KLHL15 NUP88 SOX18 ZBTB2 DRAP1 CCDC174 JMY MED9 NAIF1 VIPAS39 RPL6 NDUFAF6 EIF1B FASTKD2 LAMTOR4 NUP214 FBXO3 BAG5 AASDH TBP EDEM3 VCF2 LHB DAP3 RRP1 KLHL11 CBL GORASP1 SLC25A51 SNUPN PHF13 SPEN NBN PELP1 CCDC12 HUWE1 CISD3 ABCF3 SNRPB2 CSAG3 DRICH1 URGCP DPM2 GPSM3 SIGMAR1 MRPS23 CTTNBP2NL PRPF38A HDDC3 UTP3 EIF2B2 NAA10 HOXA3 TRAPPC9 ABITRAM CDH22 POLDIP2 TM2D2 SAR1A PHF12 VPS8 IRF2BPL PIGX ZNF814 HECTD4 LYST VAPB ZNF226 DDX42 GPHRA POLR1B BTN2A1 ARPC3 PIKFYVE CNOT4 ZNF707 TRIT1 MAPKAP1 AP5S1 TRAPPC6B UROD EVA1B SPANXN5 KIAA0319L CPSF6 SEL1L TNFRSF13C SRR MAP2K2 ODR4 NDUFB6 BRWD1 VPS72 YTHDF3 ZXDB TRIM24 COIL TRAPPC12 ZNF763 SLC39A9 TOX4 ZNF66 EHBP1 RDH14 SETX PSMA7 WDR70 MACO1 SF3B2 ZNF132 BORA CRCP LAMTOR2 TRIR RAB5A CDC34 MLST8 COG6 CYB5R4 ACBD6 TADA1 DUSP28 SELENOT DPM1 GNL3 OR10P1 IVL TAF7 SESN1 FBXO11 ZNF275 RIPK4 PCGF6 CIAO3 TRAPPC3 YME1L1 ZDHHC6 RBM34 MOB4 CNOT10 ZNF703 GGN SGF29 MAP3K7 CEP120 SRSF3 RNF7 ZBTB44 PLA2G12A KRR1 DEMA1 FTSJ1 KLK3 TCEAL5 ATP6V1F DGCR6 HELZ ITSN1 ELP6 NPM3 ZSCAN26 SNF8 MTERF3 HDAC2 KYAT3 MRPL10 ESS2 ZNF35 POLR2J LIN37 FANCM CFAP36 TMEM170B CLEC2D ORMDL1 PPP1CA ZNF534 UBL4A UBE2N H4C13 PPOX TADA2A TGS1 ZMYM2 ZBTB48 MTX3 MRPS31 CCDC59 ZNF79 TMPO KCTD20 POLR3B INTS8 MMP23B HDAC8 BMS1 DENND10 GNPAT MRPS26 CHIC2 ZNF678 ZNF138 IFNAR2 ANKRD17 TATDN3 PDHX N4BP1 FBXO45 GJA4 SMIM8 TMED4 EIF3C ZNF181 AGPAT5 SSB SMG6 UBB ZNF830 TIMM13 TASOR2 CACTIN CDK13 CTR9 ZAN PCDHB13 METTL4 FAHD2B DENR HSPA5 GID8 MTOR GALNT1 SRP72 USP10 EIF3B MIA3 FAF2 TSEN2 SMARCAL1 ZNF16 TRMT1 GGT1 RRP1B PUSL1 RANBP2 ASB10 TRMT10C CHFR SLU7 RAD51C CDC14C TIMM50 TUBGCP2 BAZ1B DHX16 ZNF264 TOP1 ERCC5 GANAB SSU72 EIF3M ZNF511 FBXL12 WDR48 SNAP29 ZDHHC8 MTERF2 FIZ1 VGF PRSS50 MRPS28 PLEKHA3 HNRNPLL ATAD3A C1orf74 ZNF583 PSMC5 THRAP3 GOSR1 MTERF1 TOR2A MOCS2 MSH2 FASTK SENP8 NPW ZNF418 RIOK1 DROSHA SMAD2 DCAF12 ACOT2 KDM3B EIF3K ZBTB33 GPBP1L1 JUND FOXQ1 RPL26L1 SGSM3 MSANTD4 ERH CRTC1 ZNF180 TMEM245 TIGD5 CCT6A CDK12 AKIP1 MTFMT COA3 TAF2 MTPAP SNRNP27 C1QBP ALYREF HNRNPK LYSET EXOG CASKIN1 TXNDC15 DYRK1B UTP23 ZNF879 FAM120AOS ATRIP ZKSCAN4 MFSD8 RABGAP1 HGS MAB21L4 ORC2 SUPT5H GFM2 OXSR1 MRPL32 DNTTIP1 MIB1 SRP19 DNAJC16 MYL6B TSPAN3 HECTD1 TP53RK PSMA4 CEP57L1 LTA4H HEXIM2 METTL14 FSD1L C19orf53 INTS6 KANSL1 TPRX1 DENND5B PIN4 EIF5B MAPDA METTL5 CAND1 ACTR8 NAXD NR1H2 TMEM94 ZNF148 MTREX DNTTIP2 RPUSD1 THAP3 ALKBH5 ZNF267 PIK3CA MRPL57 ASB12 TERF2IP PHOX2A UBE3A SAE1 DAXX DHX9 PUS3 MAEA RIC3 ZNF614 PRPF8 DMAP1 UBE2V1 UFSP1 RBM18 RAB12 FAM219A ZFY PRDM4 INTS5 RPAP1 TSFM MGAT2 C2CD5 PSMD7 YIPF2 WDR44 CREBL2 RUBCN BOLA1 TXNL1 MMAA ZNF254 ATP5MC2 USP33 NAA50 CHCHD2 SPRR1A SARS2 SIAH1 MFAP1 TRMT1L FOXB1 COP1 THYN1 PTPN18 TMEM158 CHMP1A ZFYVE1 RAB3GAP1 UBE2B YAE1 SNRPB ZNG1B SRP14 PRR15 RANBP3 OAZ1 GTPBP4 ZSWIM1 LRRC3 MRPL40 GABPB1 DHX57 CIZ1 PPP6C MRPL39 TMEM43 UBC COQ7 STRAP SERF1A NRDC MMADHC TMEM278 LSM6 SCNM1 ZNF32 ZNF438 SRSF8 FBH1 THOC7 UFM1 APBA3 C3orf22 RAP2C ARFIP2 LDOC1 TOR1A TMEM115 TRIM33 TOPBP1 SEC22B OGA ZBTB25 TBC1D14 FADD CCNH FBXO25 SLC38A6 ETNK1 PTOV1 TTC9C GPN1 ZNF491 COX11 SMARCAD1 GLOD4 LIN52 HDAC10 IAH1 CSNK1A1L CACYBP PIAS1 PRKAR1A KLK14 DESI1 CHMP5 GAPVD1 UBE4B ELP2 PPM1G C18orf21 JAGN1 PMVK EID1 SLC24A5 ZNF197 PDE12 PBDC1 EIF2A RBFA COPZ1 FMR1 DNAAF2 VMAC MPV17L VPS26A FOXN1 EAPP SNAPC3 PRR3 SYMPK ZNF639 ELAVL1 PSMD8 NSD1 ELP3 UBL5 SYF2 ZNF143 RNF31 RPA1 NUP153 ZNF440 TRUB1 CZIB SMIM11 VWA7 POP7 VPREB1 NFU1 AIRIM SLC71A1 MTIF3 DARS2 SLC35B4 DNAJA2 WDSUB1 RPP14 ATF6 DCAF13 LENG9 PSMD14 RHPN1 ARL1 PPRC1 UPRT CERT1 PMS2 ZC3H7A GTF2F1 GPALPP1 MBD1 WBP1L CEPT1 KARS1 ACOX1 CDK11B TAOK1 NABP2 NMD3 BIRC2 SPOUT1 ZNF195 SCYL2 SBNO1 KPNA4 ZNF780B ACP1 CUL5 WBP11 ZNF776 SCML1 MBD4 CALM2 MAGEF1 DNAJC9 LRIF1 ARTN ERCC6L2 PPP1R8 UBE2R2 ZNF8 SERP1 ERO1A POLR1G DDX19A MRPL50 PGBDF PABPC4 NLRP6 SUPT6H GTPBP10 SRA1

Column: NIHMS731485-supplement-11.xlsx-Singular_Genes-Gene
Genes (285): GNB4 LGALS2 HTR1E NEB SLC6A20 PTTG1 SEMA3C PMCH SRL GPR83 SUSD5 HOXA7 TSPAN12 CCDC150 GPRIN3 SOX5 COL5A2 GNRH1 CBLN2 HS6ST2 PAGE4 PATE2 PARVA CHRNA5 PLCH1 SKAP1 FNDC1 TMEFF2 PCDH11X GALNTL6 ALKAL2 CDKL2 MYH13 INSM2 KRT5 TES HTR1A INHBA PTH2R GRPR AVP PLSCR5 CDH8 IBSP TRPC5 NGFR IL15 ONECUT1 IGFBP3 DMRT3 NR0B1 DTNBP1 RPS6KA6 CAPRIN2 LAIR2 RIT2 THSD7A OPRM1 USH2A PNPLA3 STIM2 GRIK4 HOXD3 SCGN EFNA5 ADGRL2 OLFM4 HCRT SOST MEPE MAST4 POU3F1 ADCY7 MCUB FIBCD1 BHMT NALF2 UNC13C NHS ALDH1L2 NTS FAS NKX6-1 PARPBP ADAMTSL1 ANKRD42 SHISA2 HOXA6 TRPC3 MYO16 SERPINF1 ALB CNGA3 CALB1 KCNIP4 CARTPT CDR2 TPH2 TRPM3 PTTG2 CCN2 GPR137C KL HTR2C SSTR1 ZNF385D ROBO2 SST GRK5 PRDM12 TSHZ2 WNT5A PFN3 TFAP2D RESP18 VIP HAPLN1 SOSTDC1 GCHFR GAD1 GPR63 CES5A SHISA3 TAL2 PRSS23 TXLNB SEMA3D MYOZ2 FIGN ATP2C2 SLIT2 OR7G1 ADRA2A IGF1 H1-1 ASAP2 GALNT13 NLN SFMBT2 GLIPR1 TRH GATA3 GPC6 TFF3 SLC4A11 CCL28 CTXN3 OR13C5 GAD2 LIN28B LTBP4 NOS1 CDHR1 SERPINI1 IL7R HS3ST4 PCDH7 HIF1A GPR139 HAAO CHRDL2 CDH13 EPHA3 GSDME FEV CYP19A1 ST8SIA4 KCNG1 LIPC SGCZ CRH CD5 TACR3 SKAP2 PAX8 FJX1 CMBL DCSTAMP DRD5 TSPAN13 GALNT11 MET GRIN3A ANO1 PNOC BHLHE40 CRIM1 SVIL KLHL14 ITGBL1 NR2F2 S100Z PTGER4 NPHS1 PMFBP1 SIM1 TOX LXN ZAP70 LRRN1 FMN1 SPATA19 TFAP2B NMS COL6A5 STAC INSM1 TMTC1 SALL3 CLMP FREM2 ZNF503 SP5 KCNH7 PITX2 GRIK3 UTS2B GOLT1A TMEM215 FABP7 VAV1 XKR9 ADCY9 EGFL6 OTX1 PRSS12 TOX2 C1QL1 HPGD POU4F1 CYP2C18 TNNT1 CCDC85A CBLN4 PDCD1 F13A1 NR4A2 INSYN2A SFRP2 ATP8A1 SLC17A8 ARL9 MALL NXPH4 RGR DKK2 KIF25 WFDC1 C1RL CRYGD TEK PCSK5 CMTM8 WNT16 PPARG MEDAG NAALAD2 TCP11L1 SLC35D3 OPRK1 CRHBP ADCYAP1 SBSPON STAT4 CRABP2 BNIP5 HOXA5 LNP1 SPINK2 TDRD5 TMEFF1 GRB14 SLITRK6 PCSK1 NMU TCHH AVPR1A RRS1 CHST11 LIPH ZFP69 ADRA1B RPRM SPNS3 LRRC3B
